Gene lists read by software from the paper's tables and supplementary files (Rummagene). Names were converted to human gene symbols, whatever the organism studied; row order is not kept.

Genes (252): ABRAXAS2 AEBP2 AGTPBP1 AMOTL1 ANAPC1 ANAPC10 ANAPC16 ANAPC2 ANAPC4 ANAPC5 ANAPC7 ANKRD28 ANP32A ANP32B ANP32E AP3B1 AP3D1 AP3M1 AP3S1 AP3S2 APPBP2 ARK2N BABAM1 BABAM2 BIRC2 BRAP BRCC3 CCNL1 CCNL2 CDC16 CDC23 CDC27 CS CSNK2A2 CTR9 CUL1 CUL3 CUL4A CUL4B CWC22 DCAF1 DDX28 DIABLO DICER1 DKC1 EIF2B5 EIF5B EPS15 FBXL15 FBXO7 FNTA FRYL FZR1 GADD45GIP1 GAR1 GET4 GYS1 HDAC6 HEATR1 HEATR3 HECTD1 HERC1 HERC4 HLTF HTATSF1 HUWE1 INTS13 INTS3 INTS4 IPO7 ITCH IWS1 KLHL22 KPNA1 KPNA3 KPNA4 KPNA5 KPNA6 KPNB1 LARP7 LEO1 LSM6 LSM8 MALSU1 MDN1 MKLN1 MRPL1 MRPL11 MRPL12 MRPL13 MRPL15 MRPL16 MRPL18 MRPL19 MRPL2 MRPL20 MRPL21 MRPL22 MRPL23 MRPL24 MRPL27 MRPL28 MRPL3 MRPL30 MRPL32 MRPL33 MRPL35 MRPL37 MRPL39 MRPL4 MRPL40 MRPL41 MRPL42 MRPL43 MRPL44 MRPL45 MRPL46 MRPL47 MRPL48 MRPL49 MRPL50 MRPL51 MRPL52 MRPL53 MRPL54 MRPL55 MRPL58 MRPL9 MRPS11 MRPS12 MRPS14 MRPS15 MRPS16 MRPS18A MRPS2 MRPS27 MRPS30 MRPS5 MRPS9 MYCBP2 NAF1 NAP1L1 NAP1L4 NARS2 NCBP1 NCS1 NEDD4 NEDD4L NISCH NOA1 NOL11 NPLOC4 NPM1 NPM3 OTUB1 PAF1 PCNA PELP1 PHAX POLR2A POLR2D POP1 POP4 POP5 PPIH PPM1G PPP4R2 PPP4R3A PPP6R1 PPP6R3 PRPF3 PRPF4 PTCD3 RABL6 RAD18 RAD23A RAD23B RANBP10 RANBP2 RANBP9 RANGAP1 RBCK1 REPIN1 RIOK3 RLIM RMND5A RMP64 RNF123 RNF126 RNF31 RPL21 RPL7 RPP14 RPP25L RPP30 RPP38 RPP40 RTF1 SAP30BP SART3 SEPSECS SET SETD1A SETD1B SIRT1 SLC4A1AP SRP54 SSB SUMO1 SUPT5H SUPT6H TCAF1 TIMM8A TRAF2 UBA1 UBA6 UBAC1 UBE2A UBE2D2 UBE2D4 UBE2E1 UBE2I UBE2K UBE2N UBE2O UBE3A UBE3C UBL4A UBR1 UBR2 UBR3 UBXN7 UCHL1 UCHL3 UCHL5 UFD1 USP13 USP15 USP24 USP34 USP5 UTP15 UTP4 VIRMA WASHC4 WASHC5 WDR43 WDR75 WRNIP1 WTAP XIAP ZER1
Column: 41467_2021_23636_MOESM3_ESM.xlsx-Interactors-Unnamed_3
Caption: With sufficient amounts of non-hydrolyzable site-specifically ubiquitylated H**1**  Supplementary Data 1

Genes (157): AEBP2 AGTPBP1 ANAPC1 ANAPC10 ANAPC16 ANAPC2 ANAPC4 ANAPC5 ANAPC7 ANP32A ANP32B ANP32E AP3B1 AP3D1 AP3M1 AP3S1 AP3S2 ARK2N CCNL1 CCNL2 CDC16 CDC23 CDC27 CSNK2A2 CTR9 CWC22 DCAF1 DDX28 DKC1 EIF5B FNTA FZR1 GADD45GIP1 GAR1 HEATR1 HEATR3 HTATSF1 INTS13 INTS3 INTS4 IPO7 IWS1 KPNA1 KPNA3 KPNA4 KPNA5 KPNA6 KPNB1 LARP7 LEO1 MALSU1 MDN1 MRPL1 MRPL11 MRPL12 MRPL13 MRPL15 MRPL16 MRPL18 MRPL19 MRPL2 MRPL20 MRPL21 MRPL22 MRPL23 MRPL24 MRPL27 MRPL28 MRPL3 MRPL30 MRPL32 MRPL33 MRPL35 MRPL37 MRPL39 MRPL4 MRPL40 MRPL41 MRPL42 MRPL43 MRPL44 MRPL45 MRPL46 MRPL47 MRPL48 MRPL49 MRPL50 MRPL51 MRPL52 MRPL53 MRPL54 MRPL55 MRPL58 MRPL9 MRPS11 MRPS12 MRPS14 MRPS15 MRPS16 MRPS18A MRPS2 MRPS27 MRPS30 MRPS5 MRPS9 NAF1 NAP1L1 NAP1L4 NARS2 NCBP1 NOA1 NOL11 NPM1 NPM3 PAF1 PELP1 PHAX POLR2A POLR2D POP1 POP4 POP5 PPM1G PPP4R2 PPP4R3A PRPF4 PTCD3 RABL6 RANBP2 RANGAP1 REPIN1 RMP64 RPP14 RPP25L RPP30 RPP38 RPP40 RTF1 SAP30BP SART3 SEPSECS SET SETD1A SETD1B SLC4A1AP SRP54 SSB SUMO1 SUPT5H SUPT6H UBE2I UTP15 UTP4 VIRMA WDR43 WDR75 WTAP
Column: 41467_2021_23636_MOESM3_ESM.xlsx-Bait_specific_interactors-Significantly_enriched_proteins_after_AP-MS_sorted_by_bait_related_to_Fig_2C_Supplementary_Fig_3B_and_C; 41467_2021_23636_MOESM3_ESM.xlsx-Bait_specific_interactors-Unnamed_9
Caption: With sufficient amounts of non-hydrolyzable site-specifically ubiquitylated H**1**  Supplementary Data 1

Genes (183): ABRAXAS2 AEBP2 AGTPBP1 ANAPC1 ANAPC10 ANAPC16 ANAPC2 ANAPC4 ANAPC5 ANAPC7 ANKRD28 ANP32A ANP32B ANP32E AP3B1 AP3D1 AP3M1 AP3S1 AP3S2 ARK2N CCNL1 CCNL2 CDC16 CDC23 CDC27 CSNK2A2 CTR9 CUL4A CUL4B CWC22 DCAF1 DDX28 DICER1 DKC1 EIF2B5 EIF5B FNTA FRYL FZR1 GADD45GIP1 GAR1 GYS1 HEATR1 HEATR3 HECTD1 HTATSF1 HUWE1 INTS13 INTS3 INTS4 IPO7 IWS1 KPNA1 KPNA3 KPNA4 KPNA5 KPNA6 KPNB1 LARP7 LEO1 LSM6 LSM8 MDN1 MRPL1 MRPL11 MRPL12 MRPL13 MRPL15 MRPL16 MRPL18 MRPL19 MRPL2 MRPL20 MRPL21 MRPL22 MRPL23 MRPL24 MRPL27 MRPL28 MRPL3 MRPL30 MRPL32 MRPL33 MRPL35 MRPL37 MRPL39 MRPL4 MRPL40 MRPL41 MRPL42 MRPL43 MRPL44 MRPL45 MRPL46 MRPL47 MRPL48 MRPL49 MRPL50 MRPL51 MRPL52 MRPL53 MRPL54 MRPL55 MRPL58 MRPL9 MRPS11 MRPS12 MRPS14 MRPS15 MRPS16 MRPS18A MRPS2 MRPS27 MRPS30 MRPS5 MRPS9 NAF1 NAP1L1 NAP1L4 NARS2 NCBP1 NISCH NOA1 NOL11 NPM1 NPM3 PAF1 PELP1 PHAX POLR2A POLR2D POP1 POP4 POP5 PPIH PPM1G PPP4R2 PPP4R3A PPP6R1 PPP6R3 PRPF3 PRPF4 PTCD3 RABL6 RAD18 RAD23A RANBP2 RANGAP1 REPIN1 RMP64 RPP14 RPP25L RPP30 RPP38 RPP40 RTF1 SAP30BP SART3 SEPSECS SET SETD1A SETD1B SIRT1 SLC4A1AP SRP54 SSB SUMO1 SUPT5H SUPT6H TCAF1 UBE2I UBE2O USP15 USP24 USP34 UTP15 UTP4 VIRMA WASHC4 WASHC5 WDR43 WDR75 WTAP
Column: 41467_2021_23636_MOESM3_ESM.xlsx-Bait_specific_interactors-Unnamed_1
Caption: With sufficient amounts of non-hydrolyzable site-specifically ubiquitylated H**1**  Supplementary Data 1

Genes (174): ABRAXAS2 AEBP2 AGTPBP1 ANAPC1 ANAPC10 ANAPC16 ANAPC2 ANAPC4 ANAPC5 ANAPC7 ANKRD28 ANP32A ANP32B ANP32E AP3B1 AP3D1 AP3M1 AP3S1 AP3S2 ARK2N BABAM1 BABAM2 BRCC3 CDC16 CDC23 CDC27 CSNK2A2 CUL4A CUL4B CWC22 DCAF1 DDX28 DICER1 DKC1 EIF2B5 EIF5B FNTA FRYL FZR1 GADD45GIP1 GAR1 GYS1 HEATR1 HEATR3 HECTD1 HTATSF1 HUWE1 INTS13 INTS3 INTS4 IPO7 KPNA1 KPNA3 KPNA4 KPNA5 KPNA6 KPNB1 LARP7 LSM6 LSM8 MALSU1 MDN1 MRPL1 MRPL11 MRPL12 MRPL13 MRPL15 MRPL16 MRPL18 MRPL19 MRPL2 MRPL20 MRPL21 MRPL22 MRPL23 MRPL24 MRPL27 MRPL28 MRPL3 MRPL30 MRPL32 MRPL33 MRPL35 MRPL37 MRPL39 MRPL4 MRPL40 MRPL41 MRPL42 MRPL43 MRPL44 MRPL45 MRPL46 MRPL47 MRPL48 MRPL49 MRPL50 MRPL51 MRPL52 MRPL53 MRPL54 MRPL55 MRPL58 MRPL9 MRPS11 MRPS14 MRPS15 MRPS16 MRPS18A MRPS2 MRPS27 MRPS30 MRPS5 MRPS9 NAF1 NAP1L1 NAP1L4 NARS2 NCBP1 NISCH NOA1 NPM3 PELP1 PHAX POLR2A POP1 POP4 POP5 PPIH PPM1G PPP4R2 PPP4R3A PPP6R1 PPP6R3 PRPF3 PRPF4 PTCD3 RABL6 RAD18 RAD23A RAD23B RANBP2 RANGAP1 REPIN1 RMP64 RPP14 RPP25L RPP30 RPP38 RPP40 RTF1 SART3 SET SETD1A SETD1B SIRT1 SLC4A1AP SRP54 SSB SUMO1 SUPT5H SUPT6H TCAF1 UBE2I UBE2O UCHL5 USP13 USP15 USP24 USP34 VIRMA WASHC4 WASHC5 WTAP
Column: 41467_2021_23636_MOESM3_ESM.xlsx-Bait_specific_interactors-Unnamed_2
Caption: With sufficient amounts of non-hydrolyzable site-specifically ubiquitylated H**1**  Supplementary Data 1

Genes (180): ABRAXAS2 AEBP2 AGTPBP1 ANAPC1 ANAPC10 ANAPC16 ANAPC2 ANAPC4 ANAPC5 ANAPC7 ANKRD28 ANP32A ANP32B ANP32E AP3B1 AP3D1 AP3M1 AP3S1 AP3S2 ARK2N CCNL1 CCNL2 CDC16 CDC23 CDC27 CSNK2A2 CTR9 CUL4A CUL4B CWC22 DCAF1 DDX28 DICER1 DKC1 EIF2B5 EIF5B FNTA FZR1 GADD45GIP1 GAR1 HEATR1 HEATR3 HTATSF1 INTS13 INTS3 INTS4 IPO7 IWS1 KPNA1 KPNA3 KPNA4 KPNA5 KPNA6 KPNB1 LARP7 LEO1 LSM6 LSM8 MALSU1 MDN1 MRPL1 MRPL11 MRPL12 MRPL13 MRPL15 MRPL16 MRPL18 MRPL19 MRPL2 MRPL20 MRPL21 MRPL22 MRPL23 MRPL24 MRPL27 MRPL28 MRPL3 MRPL30 MRPL32 MRPL33 MRPL35 MRPL37 MRPL39 MRPL4 MRPL40 MRPL41 MRPL42 MRPL43 MRPL44 MRPL45 MRPL46 MRPL47 MRPL48 MRPL49 MRPL50 MRPL51 MRPL52 MRPL53 MRPL54 MRPL55 MRPL58 MRPL9 MRPS11 MRPS12 MRPS14 MRPS15 MRPS16 MRPS18A MRPS2 MRPS27 MRPS30 MRPS5 MRPS9 NAF1 NAP1L1 NAP1L4 NARS2 NCBP1 NISCH NOA1 NOL11 NPM1 NPM3 PAF1 PELP1 PHAX POLR2A POLR2D POP1 POP4 POP5 PPIH PPM1G PPP4R2 PPP4R3A PPP6R1 PPP6R3 PRPF3 PRPF4 PTCD3 RABL6 RANBP10 RANBP2 RANBP9 RANGAP1 REPIN1 RMP64 RPP14 RPP25L RPP30 RPP38 RPP40 RTF1 SAP30BP SART3 SEPSECS SET SETD1A SETD1B SIRT1 SLC4A1AP SRP54 SSB SUMO1 SUPT5H SUPT6H TCAF1 UBE2I UBE2O USP15 USP34 UTP15 UTP4 VIRMA WASHC4 WASHC5 WDR43 WDR75 WRNIP1 WTAP
Column: 41467_2021_23636_MOESM3_ESM.xlsx-Bait_specific_interactors-Unnamed_3
Caption: With sufficient amounts of non-hydrolyzable site-specifically ubiquitylated H**1**  Supplementary Data 1

Genes (5): CS EPS15 NPLOC4 RPL21 RPL7
Column: 41467_2021_23636_MOESM3_ESM.xlsx-Bait_specific_interactors-Unnamed_4
Caption: With sufficient amounts of non-hydrolyzable site-specifically ubiquitylated H**1**  Supplementary Data 1

Genes (75): ABRAXAS2 AMOTL1 APPBP2 BABAM1 BABAM2 BIRC2 BRAP BRCC3 CS CUL1 CUL3 DIABLO EPS15 FBXL15 FBXO7 GET4 HDAC6 HECTD1 HERC1 HERC4 HLTF HUWE1 ITCH KLHL22 MKLN1 MYCBP2 NCS1 NEDD4 NEDD4L NPLOC4 OTUB1 PCNA RAD18 RAD23A RAD23B RANBP10 RANBP9 RBCK1 RIOK3 RLIM RMND5A RNF123 RNF126 RNF31 RPL21 RPL7 TCAF1 TIMM8A TRAF2 UBA1 UBA6 UBAC1 UBE2A UBE2D2 UBE2D4 UBE2E1 UBE2K UBE2N UBE3A UBE3C UBL4A UBR1 UBR2 UBR3 UBXN7 UCHL1 UCHL3 UCHL5 UFD1 USP13 USP24 USP5 WRNIP1 XIAP ZER1
Column: 41467_2021_23636_MOESM3_ESM.xlsx-Bait_specific_interactors-Unnamed_5
Caption: With sufficient amounts of non-hydrolyzable site-specifically ubiquitylated H**1**  Supplementary Data 1

Genes (193): ABRAXAS2 AEBP2 AGTPBP1 ANAPC1 ANAPC10 ANAPC16 ANAPC2 ANAPC4 ANAPC5 ANAPC7 ANKRD28 ANP32A ANP32B ANP32E AP3B1 AP3D1 AP3M1 AP3S1 AP3S2 ARK2N BABAM1 BABAM2 BRCC3 CCNL1 CCNL2 CDC16 CDC23 CDC27 CSNK2A2 CTR9 CUL4A CUL4B CWC22 DCAF1 DDX28 DICER1 DKC1 EIF2B5 EIF5B FNTA FRYL FZR1 GADD45GIP1 GAR1 GYS1 HEATR1 HEATR3 HECTD1 HTATSF1 HUWE1 INTS13 INTS3 INTS4 IPO7 IWS1 KPNA1 KPNA3 KPNA4 KPNA5 KPNA6 KPNB1 LARP7 LEO1 LSM6 LSM8 MALSU1 MDN1 MRPL1 MRPL11 MRPL12 MRPL13 MRPL15 MRPL16 MRPL18 MRPL19 MRPL2 MRPL20 MRPL21 MRPL22 MRPL23 MRPL24 MRPL27 MRPL28 MRPL3 MRPL30 MRPL32 MRPL33 MRPL35 MRPL37 MRPL39 MRPL4 MRPL40 MRPL41 MRPL42 MRPL43 MRPL44 MRPL45 MRPL46 MRPL47 MRPL48 MRPL49 MRPL50 MRPL51 MRPL52 MRPL53 MRPL54 MRPL55 MRPL58 MRPL9 MRPS11 MRPS12 MRPS14 MRPS15 MRPS16 MRPS18A MRPS2 MRPS27 MRPS30 MRPS5 MRPS9 NAF1 NAP1L1 NAP1L4 NARS2 NCBP1 NISCH NOA1 NOL11 NPM1 NPM3 PAF1 PELP1 PHAX POLR2A POLR2D POP1 POP4 POP5 PPIH PPM1G PPP4R2 PPP4R3A PPP6R1 PPP6R3 PRPF3 PRPF4 PTCD3 RABL6 RAD18 RAD23A RAD23B RANBP10 RANBP2 RANBP9 RANGAP1 REPIN1 RMP64 RPP14 RPP25L RPP30 RPP38 RPP40 RTF1 SAP30BP SART3 SEPSECS SET SETD1A SETD1B SIRT1 SLC4A1AP SRP54 SSB SUMO1 SUPT5H SUPT6H TCAF1 UBE2I UBE2O UCHL5 USP13 USP15 USP24 USP34 UTP15 UTP4 VIRMA WASHC4 WASHC5 WDR43 WDR75 WRNIP1 WTAP
Column: 41467_2021_23636_MOESM3_ESM.xlsx-Bait_specific_interactors-Unnamed_6
Caption: With sufficient amounts of non-hydrolyzable site-specifically ubiquitylated H**1**  Supplementary Data 1

Genes (20): ANKRD28 CUL4A CUL4B DICER1 EIF2B5 FRYL GYS1 LSM6 LSM8 NISCH PPIH PPP6R1 PPP6R3 PRPF3 SIRT1 UBE2O USP15 USP34 WASHC4 WASHC5
Column: 41467_2021_23636_MOESM3_ESM.xlsx-Bait_specific_interactors-Unnamed_7
Caption: With sufficient amounts of non-hydrolyzable site-specifically ubiquitylated H**1**  Supplementary Data 1

Genes (16): ABRAXAS2 BABAM1 BABAM2 BRCC3 HECTD1 HUWE1 RAD18 RAD23A RAD23B RANBP10 RANBP9 TCAF1 UCHL5 USP13 USP24 WRNIP1
Column: 41467_2021_23636_MOESM3_ESM.xlsx-Bait_specific_interactors-Unnamed_8
Caption: With sufficient amounts of non-hydrolyzable site-specifically ubiquitylated H**1**  Supplementary Data 1

Genes (36): ABRAXAS2 ANKRD28 BABAM1 BABAM2 BRCC3 CUL4A CUL4B DICER1 EIF2B5 FRYL GYS1 HECTD1 HUWE1 LSM6 LSM8 NISCH PPIH PPP6R1 PPP6R3 PRPF3 RAD18 RAD23A RAD23B RANBP10 RANBP9 SIRT1 TCAF1 UBE2O UCHL5 USP13 USP15 USP24 USP34 WASHC4 WASHC5 WRNIP1
Column: 41467_2021_23636_MOESM3_ESM.xlsx-Bait_specific_interactors-Unnamed_10
Caption: With sufficient amounts of non-hydrolyzable site-specifically ubiquitylated H**1**  Supplementary Data 1

Genes (31): ANAPC1 ANAPC10 ANAPC16 ANAPC2 ANAPC4 ANAPC5 ANAPC7 ARK2N BABAM1 BABAM2 BRCC3 CDC16 CDC23 CDC27 CUL4A CUL4B DCAF1 FZR1 HECTD1 HUWE1 RAD18 RAD23A RAD23B RANBP10 RANBP9 UBE2O UCHL5 USP13 USP15 USP24 USP34
Column: 41467_2021_23636_MOESM3_ESM.xlsx-Ub-associated_interactors-Unnamed_3
Caption: With sufficient amounts of non-hydrolyzable site-specifically ubiquitylated H**1**  Supplementary Data 1

Paper: PMC8190259
